Paper: PMC11833177
Source: Rummagene, which extracts columns of genes from supplementary tables. Genes are given as human symbols even where the study used another organism, and not in the table's order.

Column: Beilstein_J_Org_Chem-21-327-s001.pdf-0-Page
Genes (18): RPS24, RPS5, RPS15, RPS26, RPS17, RPS20, RPS19, RPS27, RPS13, RPS16, RPS28, RPS25, RPS21, RPS23, RPS29, FAU, HTR1E, RPS18
